Paper: PMC8365468
Source: Rummagene, which extracts columns of genes from supplementary tables. Genes are given as human symbols even where the study used another organism, and not in the table's order.

Column: Table_8.XLSX-Sheet1-gene_name
Caption: Click here for additional data file
Genes (46): ANG ANKFN1 ATP2C2 C5AR2 C9orf152 CEACAM1 CREB3L1 DOCK5 ELAPOR1 ENTPD3 ERMN FAM149A FBP1 FOXA2 GLYATL2 HGD IHH IL20RA LRRC26 MLPH NEIL1 NFIC NMRK1 PGR PIGR PLEKHS1 PLPP2 PMM1 RANGRF RASSF6 SAT1 SCGB2A1 SLC25A35 SLC47A1 SLC5A1 SMIM31 SPATA18 SPDEF SQOR SRARP SRD5A3 TENT5C TFF3 TMC5 TRPM4 VMAC

Column: Table_10.XLSX-Sheet1-queryItem
Caption: Click here for additional data file
Genes (10): ADRA1B AVP CASR CCK GCGR NPFFR2 NTS NTSR1 TACR3 UTS2R

Column: Table_9.XLSX-Sheet1-gene_name
Caption: Click here for additional data file
Genes (42): AJUBA ANKLE1 BCAM CLDN19 CLDN9 CTCFL DTNA EGFL6 EPHB2 FAM110B FBN3 FIGNL2 GAL3ST3 GCK GLIS2 GRIK5 HIF3A HMGA2 IGF2BP2 ITM2C KIRREL1 L1CAM MB21D2 MEOX1 MX2 MYT1 NYAP1 PBX2 PLAG1 PNMA3 PNOC PRDM11 RSPO4 SLC6A13 SOX11 SSC4D TCEAL5 TRO UPK2 VGLL1 WTIP ZNF311
